Paper: PMC8456816
Gene lists read by software from the paper's tables and supplementary files (Rummagene). Names were converted to human gene symbols, whatever the organism studied; row order is not kept.

Column: PROS-81-971-s001.doc-0-Nearest_Gene
Caption: SNPs in 46 candidate genes and their intergenic regions from previous GWAS studies (Table **S1**)  Supporting information  Click here for additional data file
Genes (26): ATF7IP, BCL11A, CIMAP1A, EHF, EIF2S3, GATA5, GLIS2, H2BC13, HNF1B, JAZF1, LMO4, MMP7, MSMB, NUDT11, ODAD2, PDGFC, PHF19, RAI2, RRAGB, SERPINA3, TBX3, TLR4, TXLNG, VEGFA, ZBTB38, ZNF827
